Paper: PMC2650415 (part 1 of 3)
Source: Rummagene, which extracts columns of genes from supplementary tables. Genes are given as human symbols even where the study used another organism, and not in the table's order.

Column: pone.0004687.s013.xls-Sheet1-Group1_epigenetic_activated_genes_in_PC3_cells_-1; pone.0004687.s013.xls-Sheet1-Unnamed_10
Caption: genes are known oncogenes and the repressed genes are tumor suppressor genes (Figure 8, **Table S12**)  Epigenetic activated oncogene and repressed tumor suppressor genes(0.09 MB XLS)  Click here for additional data file
Genes (134): A2M, ABCA1, ABCB4, ADAM12, ADAMTS4, ADAMTS5, ALK, ANXA1, APOL6, ARC, ARHGAP6, ARHGEF25, ASCL1, BAMBI, BARX2, BCL2, BIK, BOK, CA12, CASP4, CAVIN3, CCL2, CCN2, CD82, CDH13, CDKN2C, CEACAM1, CEBPA, CHDH, CHN1, CHRNA5, CHRNB4, CLCA2, CLDN1, COL4A5, COL4A6, CRB3, CYP27B1, DAAM2, DAB2, DCBLD2, DDC, DDR2, DLK1, DSC3, DUOX1, DUSP26, EDN1, EGR1, ELMO1, ENO2, ENO3, ESRRG, ETV4, EZH2, FBN2, FGFR1, FUS, GLIPR1, GPER1, GSTM4, GUCY1A1, HDAC5, HGF, HOXA4, HOXC5, HSD17B2, IFI16, IFIT2, IGFBP2, IGFBP5, IGFBP7, IRF6, IRS1, KCTD11, KLF4, KLF6, KLK5, KLK8, LAMA3, LATS2, LIN28B, LMO1, LOXL1, LOXL3, LRP4, LSR, MEIS2, MICB, MTSS1, MX1, NDRG1, NKD2, NPY, NTRK1, OCA2, PAX8, PDGFRA, PDGFRB, PKP3, PLSCR1, PODXL, PRAME, PROX1, PTGS2, RASSF6, RET, RGS4, RHOBTB3, RIN1, RIPK3, RNF11, S100A10, SALL4, SASH1, SEMA3C, SEMA3F, SLIT2, SNAI1, SOX7, SPRR3, STC2, THBS3, TIMP4, TLE3, TNFRSF10C, TNFSF10, TOPBP1, TRIM36, TTYH2, TWIST1, UCP2, WNT6, YAP1

Column: pone.0004687.s007.xls-Gene_list_in_X_chromosome-Unnamed_0
Caption: genes (84%, 439/572) of the X chromosome of PC3 cells were modified by H3K27me3 (**Table S6**)  Genes with H3K4me3, H3K4K27me3, H3K27me3 and Neither marks in X chromosome(0.05 MB XLS)  Click here for additional data file
Genes (47): ARSD, ATRX, CDK16, CETN2, CHM, CSAG1, DDX3X, EIF1AX, EIF2S3, FAM199X, FANCB, FLNA, FTSJ1, GLA, HCCS, HNRNPH2, KDM6A, LAS1L, MCTS1, MOSPD2, MTMR1, NAA10, NSDHL, OFD1, PCSK1N, PHF6, PIM2, PIN4, PIR, PPEF1, PRAF2, PUDP, RBMX2, RPL36A, RPL9, RPS6KA6, SLC25A6, SLC35A2, SRY, SYAP1, TAF1, TMLHE, TRAPPC2, TSPAN7, TXLNG, UTP14A, ZFX

Column: pone.0004687.s007.xls-Gene_list_in_X_chromosome-PC3
Genes (182): ABCB7, ABCD1, ACSL4, AMOT, AP1S2, APEX2, ARAF, ARHGAP4, ARHGAP6, ARHGEF9, ARMCX2, ARMCX3, ARMCX5, ARMCX6, ASB11, ASB9, ASMTL, ATP11C, ATP6AP2, BEX1, BEX2, BEX5, BRWD3, C1GALT1C1, CA5B, CASK, CD99, CDKL5, CHRDL1, CITED1, CNKSR2, CSTF2, CT55, CXorf38, DACH2, DIAPH2, DLG3, DMD, DNAAF6, DOCK11, EBP, EFNB1, ELF4, FAM9A, FHL1, FMR1, FUNDC1, FUNDC2, GK, GNL3L, GPKOW, GPR101, GPR50, GPRASP2, GPRASP3, GRIA3, GRIPAP1, GSPT2, HDAC6, HDAC8, HDX, HMGB3, HMGN5, HPRT1, HTATSF1, HTR2C, IDH3G, IL13RA1, INTS6L, IRAK1, IRS4, ITM2A, JADE3, KIF4A, KLHL13, KLHL15, LRCH2, MAGEA10, MAGEA12, MAGED1, MAGED2, MAGEE1, MAGEH1, MBTPS2, MED14, MID1IP1, MMGT1, MORF4L2, MOSPD1, MSL3, NAP1L3, NDP, NDUFA1, NDUFB11, NHS, NKAP, NKRF, NLGN3, NONO, NUDT10, NXT2, OCRL, OGT, OPHN1, PAK3, PBDC1, PCYT1B, PDHA1, PGRMC1, PHKA1, PHKA2, PIGA, PJA1, PLS3, PNPLA4, PPP2R3B, PRDX4, PRKX, PRPS1, PRPS2, PRRG1, PSMD10, RAB39B, RAB9A, RAB9B, RAP2C, RBM10, RLIM, RNF113A, RP2, RPL39, RPS4X, RPS6KA3, RRAGB, S100G, SCML2, SEPTIN6, SH3BGRL, SH3KBP1, SLC16A2, SLC25A14, SLITRK4, SMS, SNX12, SRPX, SSR4, STAG2, SUV39H1, SYTL4, TBL1X, TCEAL1, TCEAL8, TCEAL9, TGIF2LY, TIMM8A, TMEM35A, TMEM47, TRMT2B, TSC22D3, TSPYL2, UBA1, UBE2A, UBQLN2, UPF3B, USP26, USP51, UXT, VBP1, WDR13, WDR44, WDR45, WNK3, XIAP, XK, XKRX, ZBTB33, ZC4H2, ZDHHC9, ZNF157, ZNF280C, ZNF41, ZNF75D

Column: pone.0004687.s007.xls-Gene_list_in_X_chromosome-Unnamed_2
Genes (240): ACE2, AGTR2, AKAP14, AKAP4, ALAS2, AMELX, AMMECR1, ANOS1, AR, ARMCX1, ARSF, ARSL, ARX, ATP1B4, ATP2B3, AVPR2, BCAP31, BCORL1, BEND2, BEX3, BGN, BMP15, BMX, BRS3, BTK, CACNA1F, CAPN6, CBLL2, CCNB3, CCNQ, CD40LG, CDX4, CFAP47, CHST7, CLCN4, CLCN5, CLDN2, CLTRN, COL4A5, COL4A6, CPXCR1, CSAG2, CSF2RA, CT45A1, CTAG2, CTPS2, CUL4B, CYSLTR1, DCAF12L1, DCX, DDX3Y, DDX53, DIPK2B, DKC1, DNASE1L1, DRP2, DUSP9, EDA, EFHC2, ELK1, F8, F9, FAM3A, FAM47B, FAM50A, FAM9C, FATE1, FGD1, FGF13, FMR1NB, FTHL17, G6PD, GAB3, GABRA3, GABRE, GABRQ, GATA1, GCNA, GJB1, GLRA2, GPC3, GPC4, GPM6B, GPR119, GPR143, GPR173, GPR174, GPR34, GPR82, GRPR, GUCY2F, GYG2, IDS, IGBP1, IGSF1, IL13RA2, IL1RAPL1, IL1RAPL2, IL2RG, IL9R, ITIH6, KCND1, KCNE5, KLF8, KLHL4, L1CAM, LDOC1, LHFPL1, LPAR4, LUZP4, MAGEA1, MAGEA11, MAGEA8, MAGEB1, MAGEB10, MAGEB2, MAGEB3, MAGEB6, MAGEC3, MAGEE2, MAMLD1, MAOA, MAOB, MBNL3, MCF2, MID1, MID2, MPP1, MSN, MTM1, MTMR8, NALF2, NAP1L2, NLGN4X, NLGN4Y, NOX1, NR0B1, NXF3, NYX, OPN1LW, P2RY10, P2RY4, P2RY8, PABPC5, PAGE1, PAGE4, PAGE5, PASD1, PCDH11Y, PDK3, PHEX, PLAC1, PLP1, PLP2, PLXNA3, PLXNB3, PNMA5, PNMA6A, PORCN, POU3F4, PPP1R3F, PQBP1, PRICKLE3, PRRG3, PRY2, PTCHD1, RAB33A, RAI2, RBM3, RBMY1A1, RENBP, RGN, RHOXF1, RNF128, RPA4, RPL10, RPS4Y1, RS1, RTL3, RTL9, SAGE1, SASH3, SERPINA7, SH2D1A, SLC10A3, SLC25A5, SLC6A14, SLC6A8, SLC7A3, SLC9A7, SLITRK2, SMARCA1, SMPX, SOX3, SPIN3, SPRY3, SRPX2, SSX3, STARD8, SYN1, SYP, TAF7L, TASL, TBL1Y, TBX22, TCEAL2, TCEAL3, TCEAL4, TCEAL7, TENM1, TENT5D, TEX11, TEX13B, TFE3, TIMM17B, TIMP1, TKTL1, TLR8, TMEM31, TMSB4Y, TNMD, TRO, TRPC5, TSPY1, TSPY2, UBE2NL, USP11, VEGFD, VGLL1, VSIG1, VSIG4, WAS, XAGE3, XAGE5, ZCCHC12, ZCCHC13, ZIC3, ZMAT1, ZNF185, ZNF449

Column: pone.0004687.s007.xls-Gene_list_in_X_chromosome-Unnamed_3
Genes (75): ADGRG4, ALG13, AMELY, ARHGEF6, ARR3, BEX4, CD24, CLIC2, COX7B, CRIPTO3, CRLF2, CYBB, DAZ2, DMRTC1, DUSP21, EDA2R, EIF1AY, EMD, ERAS, F8A1, FAM156A, FOXP3, GDPD2, GLUD2, GPRASP1, HCFC1, HUWE1, IL3RA, ITGB1BP2, LANCL3, MAGEA4, MAGEA6, MAGEA9, MAGEC1, MAGEC2, MAGED4, MAP3K15, NUDT11, NXF2, OPN1MW, OTC, PAGE2, PCDH11X, PFKFB1, PGK1, PLCXD1, PNMA3, PPP1R2C, RAB40A, RBMX, RPGR, SHOX, SSX1, SSX2, SSX4, SSX5, SSX7, STS, SYTL5, TCEAL5, TLR7, TMSB4X, TSPAN6, USP9X, USP9Y, UTY, VCX, VCX2, VCX3A, XAGE2, XG, ZBED1, ZDHHC15, ZFY, ZXDA

Column: pone.0004687.s007.xls-Gene_list_in_X_chromosome-Unnamed_5
Genes (157): ACSL4, AMMECR1, APEX2, ARAF, ARHGEF9, ARMCX5, ARMCX6, ASMTL, ATP6AP2, ATRX, BCAP31, BEX3, BRWD3, C1GALT1C1, CCNQ, CD99, CDKL5, CETN2, CHST7, COL4A5, COL4A6, CXorf38, DCAF12L1, DDX3X, DNASE1L1, EBP, EFNB1, EIF1AY, EIF2S3, EMD, FAM199X, FMR1, FTSJ1, FUNDC1, FUNDC2, G6PD, GNL3L, GPC4, GPKOW, GRIPAP1, HCCS, HDAC6, HDAC8, HDX, HMGB3, HTATSF1, IDS, IGBP1, INTS6L, IRAK1, ITM2A, KIF4A, KLHL15, KLHL4, LANCL3, MAGEB1, MAGED1, MAGED2, MAGEE2, MAOA, MBTPS2, MCTS1, MMGT1, MOSPD2, MSL3, MTM1, MTMR1, MTMR8, NAA10, NDUFA1, NDUFB11, NHS, NKAP, NKRF, NLGN3, NONO, NSDHL, NUDT11, OCRL, OFD1, PDHA1, PHF6, PHKA1, PIM2, PIN4, PIR, PLP2, PLXNA3, PORCN, PPP2R3B, PRAF2, PRDX4, PRICKLE3, PRPS2, PSMD10, RAB33A, RAP2C, RBM10, RBM3, RBMX, RBMX2, RNF113A, RP2, RPL10, RPL36A, RPL39, RPL9, RPS4X, RPS4Y1, RPS6KA3, RPS6KA6, RRAGB, RS1, SH2D1A, SH3BGRL, SH3KBP1, SLC25A14, SLC25A5, SLC25A6, SLC35A2, SLC6A8, SMARCA1, SNX12, SPIN3, SPRY3, STAG2, SUV39H1, SYAP1, TAF1, TBL1X, TBL1Y, TBX22, TCEAL1, TCEAL4, TCEAL9, TFE3, TGIF2LY, TIMM17B, TIMM8A, TMLHE, TRAPPC2, TSPAN6, TSPYL2, TXLNG, UBA1, UBE2A, USP11, UTP14A, UXT, VBP1, VCX3A, WDR44, ZBTB33, ZDHHC15, ZNF157, ZNF41, ZXDA

Column: pone.0004687.s007.xls-Gene_list_in_X_chromosome-EP156T
Genes (142): ABCB7, ALG13, AMOT, ANOS1, AP1S2, AR, ARHGAP4, ARHGEF6, ARMCX1, ARMCX2, ARMCX3, BEX2, BGN, BRS3, BTK, CA5B, CASK, CDK16, CHM, CNKSR2, CSTF2, DDX3Y, DIAPH2, DMD, EDA, EIF1AX, ELF4, ELK1, FANCB, FGD1, GAB3, GABRE, GJB1, GK, GLA, GLRA2, GPC3, GPM6B, GPR34, GRIA3, GSPT2, HMGN5, HNRNPH2, HPRT1, HTR2C, IDH3G, IL13RA1, IL1RAPL2, IRS4, JADE3, KDM6A, KLF8, LAS1L, LDOC1, LHFPL1, MAGEB6, MAGEE1, MAGEH1, MAOB, MED14, MID1, MID1IP1, MORF4L2, MOSPD1, MPP1, MSN, NALF2, NAP1L2, NAP1L3, NDP, NLGN4X, NLGN4Y, NR0B1, NXT2, NYX, OGT, OPHN1, P2RY10, PABPC5, PAK3, PBDC1, PCDH11Y, PDK3, PGRMC1, PHKA2, PIGA, PJA1, PLS3, PNMA5, PNPLA4, POU3F4, PQBP1, PRKX, PRPS1, PRRG1, PUDP, RAB9A, RAB9B, RLIM, RNF128, RTL3, SCML2, SEPTIN6, SLC10A3, SLC16A2, SLC6A14, SLC7A3, SLC9A7, SLITRK4, SMS, SOX3, SRPX, SRPX2, SRY, SSR4, STARD8, SYN1, SYP, SYTL4, TCEAL8, TIMP1, TMEM47, TMSB4Y, TRMT2B, TSC22D3, TSPAN7, UBQLN2, UPF3B, USP51, UTY, WDR45, WNK3, XIAP, XKRX, ZC4H2, ZDHHC9, ZFX, ZFY, ZIC3, ZNF280C, ZNF449, ZNF75D

Column: pone.0004687.s007.xls-Gene_list_in_X_chromosome-Unnamed_7
Genes (112): ACE2, ALAS2, ARHGAP6, ARR3, ARX, ASB11, ASB9, ATP11C, ATP1B4, ATP2B3, AVPR2, BEND2, BEX1, BEX5, BMX, CACNA1F, CAPN6, CD24, CD40LG, CDX4, CFAP47, CHRDL1, CITED1, CLCN4, CLIC2, CSF2RA, CT55, CTAG2, DACH2, DAZ2, DIPK2B, DLG3, DOCK11, DUSP21, DUSP9, EDA2R, F9, FAM3A, FAM9A, FAM9C, FATE1, FGF13, FOXP3, GABRA3, GABRQ, GATA1, GDPD2, GPR101, GPR119, GPR173, GPR174, GPR50, GPR82, GPRASP2, GUCY2F, GYG2, IGSF1, IL13RA2, IL1RAPL1, ITGB1BP2, L1CAM, LPAR4, LRCH2, MAGEA10, MAGEA11, MAGEA12, MAGEB10, MAGEB2, MAGEB3, MAGEC3, MBNL3, MCF2, MID2, NOX1, OPN1LW, OTC, PAGE4, PAGE5, PCSK1N, PCYT1B, PHEX, PLP1, PNMA6A, PPEF1, PRRG3, PTCHD1, RAI2, RHOXF1, RPGR, RTL9, S100G, SERPINA7, SLITRK2, SYTL5, TCEAL2, TCEAL3, TCEAL7, TENM1, TEX13B, TLR7, TMEM35A, TNMD, TRO, TRPC5, USP26, VSIG1, WAS, WDR13, XAGE5, XK, ZCCHC12, ZNF185

Column: pone.0004687.s007.xls-Gene_list_in_X_chromosome-Unnamed_8
Genes (134): ABCD1, ADGRG4, AGTR2, AKAP14, AKAP4, AMELX, AMELY, ARSD, ARSF, ARSL, BCORL1, BEX4, BMP15, CBLL2, CCNB3, CLCN5, CLDN2, CLTRN, COX7B, CPXCR1, CRIPTO3, CRLF2, CSAG1, CSAG2, CT45A1, CTPS2, CUL4B, CYBB, CYSLTR1, DCX, DDX53, DKC1, DMRTC1, DNAAF6, DRP2, EFHC2, ERAS, F8, F8A1, FAM156A, FAM47B, FAM50A, FHL1, FLNA, FMR1NB, FTHL17, GCNA, GLUD2, GPR143, GPRASP1, GPRASP3, GRPR, HCFC1, HUWE1, IL2RG, IL3RA, IL9R, ITIH6, KCND1, KCNE5, KLHL13, LUZP4, MAGEA1, MAGEA4, MAGEA6, MAGEA8, MAGEA9, MAGEC1, MAGEC2, MAGED4, MAMLD1, MAP3K15, NUDT10, NXF2, NXF3, OPN1MW, P2RY4, P2RY8, PAGE1, PAGE2, PASD1, PCDH11X, PFKFB1, PGK1, PLAC1, PLCXD1, PLXNB3, PNMA3, PPP1R2C, PPP1R3F, PRY2, RAB39B, RAB40A, RBMY1A1, RENBP, RGN, RPA4, SAGE1, SASH3, SHOX, SLITRK2, SMPX, SSX1, SSX2, SSX3, SSX4, SSX5, SSX7, STS, TAF7L, TASL, TCEAL5, TENT5D, TEX11, TKTL1, TLR8, TMEM31, TMSB4X, TSPY1, TSPY2, UBE2NL, USP9X, USP9Y, VCX, VCX2, VEGFD, VGLL1, VSIG4, XAGE2, XAGE3, XG, ZBED1, ZCCHC13, ZMAT1

Column: pone.0004687.s014.xls-Sheet1-Assay_ID
Caption: Real-time quantitative PCR was done to verify the ChIP-chip data. Taqman primers (**Table S13**)  Oligo sequences of Taqman probes for ChIP-PCR(0.02 MB XLS)  Click here for additional data file
Genes (11): CCK, DLX1, DLX2, ERG, EZH2, GAS1, HOXD10, HOXD11, SIM2, TBX1, WNT3A

Column: pone.0004687.s002.xls-Sheet1-Gene_name
Caption: three (fold change>1.5, p-value<3E-10) changed epigenetic enzymes were EZH2, SMYD3 and DNMT3A (Figure 1A, **Table S1**)  Epigenetic genes changed in prostate cancer and benign tissues(0.03 MB XLS)  Click here for additional data file
Genes (47): ATF2, CREBBP, DNMT3A, DNMT3B, EHMT2, EZH1, EZH2, HAT1, HDAC1, HDAC10, HDAC4, HDAC5, HDAC6, HDAC8, KAT2A, KAT2B, KAT5, KAT8, KDM1A, KDM2A, KDM2B, KDM3A, KDM4C, KDM5B, KMT2C, KMT5A, KMT5C, MBD1, MBD2, MBD3, MECP2, NCOA3, NSD2, NSD3, PRDM10, PRDM11, PRDM16, PRDM2, PRDM4, PRDM7, PRDM8, PRDM9, PRMT5, RAC3, SETDB1, SETDB2, SMYD3

Column: pone.0004687.s011.xls-Up_in_EP156T-Gene_Symbol
Caption: (2932) according this standard (Table S9). Comparing upregulated and downregulated genes in PC3 cells (**Table S10**)  Differentially expressed genes in EP156T and PC3 cells(0.74 MB XLS)  Click here for additional data file
Genes (1328): A2ML1, A4GALT, ABCA1, ABCA12, ABCA5, ABCG1, ABI1, ABLIM3, ABTB3, ACP5, ACSS1, ACTN4, ADAM8, ADAM9, ADAP2, ADGRF1, ADGRF4, ADGRG1, ADGRG6, ADIRF, ADM, ADORA2B, ADRA1B, ADRB2, ADTRP, AGR2, AGTRAP, AHNAK, AHR, AJUBA, AKIP1, AKR1C1, AKR1C3, ALDH1A3, ALDH1L2, ALS2CL, AMIGO2, AMMECR1, AMOTL1, AMPD3, ANAPC10, ANG, ANKRD22, ANKRD35, ANO1, ANO4, ANO9, ANXA1, ANXA2, ANXA3, ANXA7, ANXA8, AP1M2, AP1S3, AP5S1, APOBEC3B, APOBEC3C, APOBEC3D, APOBEC3F, APOBEC3G, APOL6, AQP7, ARAP2, AREG, ARFGAP3, ARFGEF2, ARFGEF3, ARFRP1, ARHGAP18, ARHGAP25, ARHGAP27, ARHGAP29, ARHGAP32, ARHGAP8, ARHGEF15, ARHGEF16, ARHGEF18, ARHGEF4, ARHGEF5, ARL1, ARL14, ARL4C, ARL4D, ARL6IP5, ARL8B, ARRDC1, ARRDC4, ARSI, ARTN, ASAP2, ASB2, ASCC3, ASCL2, ASPH, ATF4, ATP10A, ATP2B4, ATP8B1, ATP9A, AVPI1, AXL, B3GNT3, B3GNT8, B4GALT1, B9D1, BACE2, BAG3, BAIAP2L1, BARX2, BASP1, BATF2, BCAR3, BCL10, BCL11B, BCL2L1, BCL3, BCL6, BCL9L, BFSP1, BHLHE40, BHLHE41, BICRA, BIK, BLCAP, BMAL2, BMI1, BNC1, BOK, BSPRY, BTBD7, BTG1, C11orf52, C19orf33, C1RL, C1orf116, C1orf210, C3, C3orf52, C6orf141, C6orf62, CA12, CA13, CA2, CAB39, CAB39L, CALCOCO2, CALML3, CAMK2N1, CAND1, CAPG, CAPN1, CAPN12, CAPN3, CAPNS2, CARD10, CARD11, CARD6, CASP1, CASP10, CASP4, CASP5, CAST, CATSPER2, CAV1, CAV2, CAV3, CAVIN1, CAVIN3, CBLC, CCDC186, CCDC50, CCDC6, CCDC88B, CCN2, CCND2, CD109, CD164, CD2AP, CD40, CD44, CD46, CD55, CD59, CD68, CD82, CD9, CDA, CDC42EP1, CDC50B, CDCP1, CDH1, CDH13, CDH3, CDKN1A, CDKN2B, CDS1, CEACAM1, CEACAM19, CEACAM3, CEACAM6, CEBPA, CEBPB, CEBPD, CEBPE, CELSR1, CEMIP, CEMIP2, CEP170B, CERS3, CFAP251, CFH, CFHR1, CFHR3, CFLAR, CHCHD7, CHMP2B, CHMP4C, CHST15, CHST2, CHST6, CIART, CIB1, CITED2, CITED4, CKMT1B, CLCA2, CLCF1, CLDN1, CLDN4, CLDN7, CLK1, CLMB, CLMN, CLTB, CNKSR1, CNN2, CNOT12, CNTN3, CNTNAP3, COL12A1, COL17A1, COL4A5, COL4A6, COL7A1, COMTD1, COP1, CORO2A, COTL1, COXFA4L3, CPA6, CPNE7, CPNE8, CPQ, CRB3, CRIM1, CRYBG2, CSGALNACT1, CSNK1A1, CST6, CSTA, CSTB, CTAGE1, CTAGE4, CTAGE6, CTNND1, CTSD, CTSH, CTSZ, CXCL1, CXCL16, CXCL2, CXCL3, CXorf38, CYB5R1, CYB5R2, CYLD, CYP1B1, CYP27B1, CYP2S1, CYP4F11, CYP4F8, DAAM1, DAB2, DAPP1, DBNDD2, DCBLD1, DCBLD2, DDIT4, DDR1, DDX3Y, DDX43, DEF6, DEFB1, DENND2C, DENND3, DEPP1, DGAT2, DGKA, DHRS1, DHRS3, DHX58, DIP2B, DIPK2A, DLG3, DLK2, DLL1, DMKN, DMRTA1, DNAH11, DNAI3, DNAJB9, DNAJC3, DNMBP, DOCK9, DORIP1, DQX1, DRC11, DSC2, DSC3, DSCAM, DSG2, DSG3, DSP, DST, DTX3L, DUOX1, DUSP11, DUSP22, DUSP5, DUSP7, DYNLT3, EAF2, ECHDC2, ECM2, EDN1, EFCAB12, EFCAB14, EFEMP1, EFHD2, EFNB1, EGFR, EGR1, EHD2, EHD4, EHF, EIF1AY, EIF2S2, ELF1, ELF4, ELL2, ELMO3, ELOVL7, EML2, EMP1, EMP3, ENTPD3, EOGT, EPAS1, EPB41L2, EPB41L4B, EPB41L5, EPCAM, EPHA1, EPHA2, EPN3, EPPK1, EPS8L2, EPSTI1, ERBB2, ERBB3, EREG, ERMP1, ERO1A, ERRFI1, ESPN, ESRP1, ETHE1, ETS1, ETS2, EVPL, EXPH5, EYA2, EZR, F11R, F2RL1, F3, FA2H, FAM111A, FAM199X, FAM209A, FAM3C, FAR1, FAS, FAT2, FBN2, FBXO2, FBXO32, FBXO6, FCHO1, FEM1B, FERMT1, FEZ1, FGD6, FGF7, FGFBP1, FGFR2, FJX1, FLI1, FLII, FLNB, FLRT2, FLRT3, FNDC3B, FOS, FOSL1, FOSL2, FOXA1, FOXL2, FOXQ1, FRK, FSIP1, FST, FTSJ1, FURIN, FUT1, FUT3, FUT5, FXYD3, FXYD5, FYB1, FYCO1, FZD10, FZD6, G0S2, GABARAPL1, GADD45A, GADD45B, GALNT3, GALNT5, GASK1B, GATA6, GBP1, GBP3, GCHFR, GCLM, GCNT1, GDF15, GFOD1, GFPT1, GIPC1, GJB2, GJB3, GJB4, GJB5, GJB6, GLI3, GLIPR1, GLS, GLTP, GM2A, GNA15, GNAL, GOLGA4, GOLT1A, GOPC, GORASP2, GPC1, GPR39, GPR87, GPRC5A, GPX2, GPX3, GRAMD2B, GRB10, GRHL2, GSDMC, GSDMD, GSN, GSTO2, GYG2, H2AC11, H2AC12, H2AC15, H2AC17, H2AJ, HACD4, HAS3, HBEGF, HCAR3, HEBP2, HERPUD1, HES1, HES2, HFE, HLA-A, HLA-B, HLA-C, HLA-DOB, HLA-E, HLA-F, HLA-G, HM13, HMGA2, HOMER2, HOXA10, HOXA11, HOXA13, HOXA3, HOXA4, HOXA7, HOXA9, HOXB3, HOXB5, HOXB6, HOXB7, HPGD, HPSE, HRH1, HS3ST1, HSD17B1, HSD17B12, HSD17B2, HSPA5, HTATIP2, HTR7, IER3, IFI16, IFI6, IFIH1, IFIT2, IFITM1, IFITM3, IGF2BP2, IGFBP7, IL15RA, IL17RA, IL18, IL18R1, IL1A, IL1B, IL1RAP, IL1RN, IL22RA1, IL4R, IL6R, IMPA2, INAVA, INKA1, INPP4B, INPP5D, INSIG2, IRF1, IRF5, IRF6, IRF7, IRF9, IRS1, ISG15, ISG20, ITCH, ITGA2, ITGA3, ITGA6, ITGB4, ITGB6, ITGB7, ITGB8, ITPKC, ITPR3, ITPRID2, IVL, JAG1, JAG2, JUNB, JUP, KANK1, KANK4, KCNG1, KCNJ15, KCNK6, KCNN4, KCNS3, KCTD11, KCTD14, KDELR3, KDF1, KIAA1217, KLC3, KLF10, KLF4, KLF5, KLF6, KLF7, KLF8, KLHL21, KLK1, KLK10, KLK11, KLK5, KLK7, KLK8, KRT13, KRT14, KRT15, KRT16, KRT17, KRT18, KRT19, KRT23, KRT31, KRT33A, KRT5, KRT6B, KRT6C, KRT7, KRT79, KRT8, KRT81, KRT83, KRT86, KRTCAP3, LACTB, LACTB2, LAD1, LAMA3, LAMB3, LAMC2, LAMP2, LAMP3, LATS2, LCN2, LDAF1, LEPROT, LGALS3, LGALS7, LGALS8, LHX6, LIF, LIG4, LIMA1, LIMK2, LIPG, LIPH, LITAF, LLGL2, LMO7, LOXL1, LPAR5, LPAR6, LPP, LPXN, LRAT, LRATD1, LRATD2, LRIG3, LRP10, LRRC1, LRRC8A, LRRC8E, LRRFIP1, LRRFIP2, LSR, LTBR, LURAP1L, LXN, LY6K, LYLDT1, LYPD3, MAF, MAFF, MAFK, MAL2, MALL, MAN1A2, MANBA, MAOA, MAP3K7CL, MAP3K9, MAP7, MAPK13, MAPK14, MAPK6, MARVELD2, MARVELD3, MBOAT2, MBP, MCFD2, MCOLN3, MCTP2, MDFIC, MEAK7, MET, MGLL, MGST1, MIA, MIA2, MICA, MICAL2, MICB, MID2, MINK1, MIPOL1, MISP, MKNK2, MLKL, MLPH, MME, MMP1, MMP10, MMP14, MMP17, MMP28, MMRN2, MN1, MNMIP1, MNX1, MOB1A, MOB3C, MORC4, MOSMO, MPZL2, MR1, MROH6, MSMO1, MSN, MST1R, MT1A, MT1B, MT1E, MT1F, MT1G, MT1H, MT1M, MT1X, MT2A, MTFR1, MTHFS, MTSS1, MUC20, MVP, MX1, MXD1, MYC, MYH9, MYL9, MYO10, MYO18A, MYO1B, MYO1D, MYO1E, MYO5A, MYO5B, MYO5C, MYO6, MYOF, N4BP1, N4BP3, NABP1, NACC1, NAMPT, NAPRT, NBL1, NCEH1, NCF2, NCK1, NDEL1, NDFIP2, NDRG1, NECTIN1, NEDD4L, NET1, NETO1, NFKBIZ, NGEF, NHSL3, NIPAL3, NKAIN4, NMI, NMNAT3, NMRK1, NNMT, NOTCH1, NOXA1, NOXO1, NPAS2, NPEPL1, NPM2, NPR3, NPTN, NR2F2, NR3C1, NRBF2, NRG1, NRIP1, NRP1, NRP2, NTF4, NTN4, NUAK1, NUDT14, NUDT18, NUPR1, NXN, OAS3, OASL, OGT, OPLAH, OPTN, OR2A7, OR7E24, ORMDL2, OSBPL10, OSBPL2, OSMR, OSR2, OSTF1, OVOL2, P2RY2, P3H2, P4HA2, P4HTM, PAK6, PALM2AKAP2, PAPLN, PAQR5, PARP12, PARP14, PARP9, PARVA, PAWR, PAX8, PAX9, PCDH1, PCDH7, PCED1B, PCSK5, PDCD5, PDE4DIP, PDGFA, PDGFB, PDGFC, PDLIM1, PDXK, PDZD2, PERP, PEX13, PHEX, PHF11, PHLDA1, PHLDA2, PHLDA3, PHLDB2, PI4K2B, PIGZ, PIM1, PITX1, PKP1, PKP2, PKP3, PLA2G4A, PLA2G4B, PLA2G7, PLA2R1, PLAAT4, PLAAT5, PLAC8, PLAG1, PLAU, PLCD3, PLCG2, PLCH2, PLD1, PLEC, PLEK2, PLEKHA1, PLEKHF1, PLEKHF2, PLEKHG1, PLEKHG3, PLEKHG5, PLEKHM1, PLEKHN1, PLK3, PLOD2, PLP2, PLSCR1, PMAIP1, PMEPA1, PML, POF1B, POLD4, PORCN, PPARG, PPL, PPM1J, PPP1R13L, PPP4R4, PRDM1, PRICKLE2, PRICKLE3, PRKAG2, PRKCD, PRNP, PROCR, PROM2, PROSER2, PRR13, PRR15L, PRRG1, PRRG2, PRRG4, PRSS16, PRSS22, PRSS23, PRSS8, PSCA, PSD4, PSMB8, PSORS1C1, PSPH, PSTPIP2, PTAFR, PTBP3, PTER, PTGER4, PTGR1, PTGS2, PTHLH, PTK2B, PTPN1, PTPN3, PTPN6, PTPRF, PTPRK, PTPRM, PTPRZ1, PTRH1, PXDC1, PXK, PXN, PYCARD, PYDC1, PYGB, PYGL, QPCT, RAB11FIP1, RAB11FIP5, RAB17, RAB18, RAB22A, RAB25, RAB34, RAB38, RAB3D, RAB43, RABGAP1L, RABGGTA, RAC2, RADX, RAI14, RAP2B, RAPGEF3, RASEF, RASSF6, RASSF7, RBM33, RCN1, REEP5, REPS2, RGP1, RGS20, RHBDL2, RHO, RHOC, RHOD, RHOV, RILP, RIN1, RIN2, RIN3, RIOK3, RIPK3, RIPK4, RNASE4, RNASE7, RNF11, RNF125, RNF128, RNF135, RNF144B, RNF149, RNF19B, RNF217, RNF43, RNF6, RPS4Y1, RPS4Y2, RPS6KA1, RPS6KA3, RPS6KA4, RRAS, RRAS2, RRBP1, RTKN, RTP4, RTTN, RUNX2, RXRA, S100A10, S100A11, S100A13, S100A14, S100A16, S100A2, S100A3, S100A8, S100A9, S100P, S1PR4, SAA1, SAA2, SACK1A, SACK1B, SACK1F, SACK1H, SAMD4A, SAMD9, SARDH, SASH1, SATB2, SBDS, SC5D, SCEL, SCNN1A, SDC1, SDC4, SDCBP2, SDK2, SDS, SEC14L2, SEC23A, SECTM1, SEMA3F, SEMA4B, SERINC2, SERINC3, SERP1, SERPINA3, SERPINB1, SERPINB13, SERPINB2, SERPINB3, SERPINB4, SERPINB5, SERPINB7, SERPINB8, SERPINB9, SERPINE1, SERPINE2, SERTAD1, SESN2, SFN, SGK3, SH2D2A, SH2D3A, SH2D4A, SH2D5, SH3KBP1, SH3RF2, SH3TC1, SH3TC2, SH3YL1, SHISA5, SIL1, SLAMF7, SLC16A3, SLC16A5, SLC18B1, SLC20A2, SLC22A15, SLC22A23, SLC22A5, SLC25A51, SLC2A1, SLC2A14, SLC2A3, SLC2A9, SLC31A2, SLC33A1, SLC35A3, SLC35F5, SLC38A2, SLC3A2, SLC43A3, SLC49A4, SLC67A1, SLC6A19, SLC7A11, SLC7A5, SLC7A8, SLC8B1, SLC9A1, SLC9A7, SLFN12, SLFN5, SLK, SLMAP, SLPI, SMAD3, SMOC1, SMPDL3A, SMPDL3B, SNAI2, SNX33, SOX15, SOX7, SOX9, SP100, SP8, SPART, SPHK1, SPINT1, SPINT2, SPOCD1, SPOCK1, SPRR1A, SPRR1B, SPRR2B, SPRR3, SPRYD3, SPRYD7, SPSB1, SQOR, SREK1IP1, SRPX2, SSH3, SSR1, SSR3, ST14, ST3GAL1, ST6GALNAC1, ST6GALNAC2, STAM2, STAP2, STARD10, STARD5, STAT4, STAT6, STC2, STEAP1, STK10, STK17A, STOM, STX16, STX7, STXBP2, STYK1, SULF2, SULT2B1, SUSD6, SYNE4, SYTL1, TAB3, TACC1, TACC2, TAF1D, TAP1, TAPBPL, TBC1D10A, TBC1D2, TBC1D8B, TC2N, TCEA3, TCIRG1, TCN1, TFAP2A, TFAP2C, TFCP2L1, TGFA, TGFBI, TGFBR2, TGOLN2, THBD, THBS1, THRB, THSD1, TICAM1, TICAM2, TIMP3, TIMP4, TINAGL1, TIPARP, TLR3, TM2D2, TM4SF1, TM4SF19, TMBIM1, TMC4, TMC7, TMCC1, TMCC3, TMCO4, TMED5, TMED7, TMEM125, TMEM139, TMEM140, TMEM154, TMEM156, TMEM158, TMEM184B, TMEM40, TMEM45B, TMEM54, TMEM61, TMEM79, TMEM92, TMEM9B, TMF1, TMOD3, TNFAIP3, TNFAIP8, TNFRSF10A, TNFRSF10B, TNFRSF10C, TNFRSF12A, TNFRSF14, TNFRSF1A, TNFRSF21, TNFSF10, TNFSF9, TNIP1, TNS4, TOB2, TOMM34, TP53RK, TP63, TPD52L1, TPD52L2, TPK1, TRAF3IP2, TRAF3IP3, TREM1, TRIB1, TRIM22, TRIM29, TRIM34, TRIM38, TRIM47, TRIM56, TRIM6, TRIM7, TRIO, TRIP10, TRIP6, TRPM4, TRPV4, TSLIG3A, TSPAN1, TTC23, TTC39B, TTPAL, TUFT1, TWIST2, TXNIP, UCHL3, UFM1, UGCG, UGT1A6, ULBP2, UPP1, USB1, USP15, USP31, USP43, UST, UTRN, VAMP8, VAPA, VASP, VDR, VEGFC, VGLL3, VILL, VLDLR, VMP1, VPS37B, VRK2, VSIR, WDFY2, WHAMM, WNT10A, WNT5A, WNT5B, WNT7A, WNT7B, WWP1, WWTR1, XDH, XG, XK, YAP1, YBX3, YIPF4, YWHAZ, ZBED2, ZBTB38, ZBTB4, ZBTB7A, ZC3H12A, ZFAND2A, ZFP36, ZFP36L1, ZFP64, ZFY, ZMYND15, ZNF165, ZNF185, ZNF217, ZNF274, ZNF365, ZNF544, ZNF577, ZNF649, ZNF655, ZNF671, ZNF750, ZNFX1
